Paper: PMC10069868 (part 4 of 6)
Gene lists read by software from the paper's tables and supplementary files (Rummagene). Names were converted to human gene symbols, whatever the organism studied; row order is not kept.

Column: elife-79925-supp2.xlsx-supplemental_file_2c-symbol
Genes (1858): A2M AASS ABAT ABCA2 ABCA3 ABCC9 ABHD2 ABHD3 ABHD4 ABHD6 ABI1 ABI3BP ABLIM1 ABLIM2 ABR ABTB2 ABTB3 ACADL ACAN ACOT13 ACSF2 ACSL1 ACSM5 ACSS2 ACSS3 ACTA2 ACTC1 ACTG2 ACTN1 ACTR3C ACVR1 ADAM12 ADAM17 ADAM23 ADAMTS10 ADAMTS14 ADAMTS6 ADAMTSL1 ADAMTSL2 ADCYAP1 ADGRD1 ADGRG1 ADGRG2 ADGRG3 ADGRV1 ADH1B ADH5 ADK ADORA1 ADORA2A ADRA2C ADRB1 ADTRP AEBP1 AFAP1L1 AGAP3 AGO2 AGPAT3 AGRN AGT AGTR2 AHNAK2 AIF1 AIFM2 AIRE AKAP12 AKAP6 ALCAM ALDH1A1 ALDH3B1 ALDH6A1 ALPK1 ALPK2 ALPK3 ALPL ANGPT2 ANGPTL4 ANGPTL6 ANGPTL7 ANK3 ANKFN1 ANKH ANKLE2 ANKMY2 ANKRD35 ANKRD6 ANO1 ANO6 ANO8 ANOS1 ANPEP ANXA1 AOX1 AP1M2 APBA2 APCDD1 APCDD1L APLN APMAP APOA5 APOB APOD APOE APOLD1 APOO AQP1 ARAP2 ARC ARG1 ARHGAP24 ARHGAP27 ARHGAP29 ARHGAP44 ARHGEF26 ARHGEF33 ARHGEF35 ARHGEF37 ARHGEF38 ARHGEF40 ARHGEF5 ARID5B ARL4C ARL4D ARL8A ARSB ARSI ARVCF ASAP1 ASAP2 ASPA ASPHD2 ASPN ATF6B ATIC ATN1 ATOH8 ATP2B3 ATP6V0A4 ATP6V1H ATP8B2 ATP8B4 ATRNL1 AUTS2 AVPI1 AXL AZGP1 B3GALT1 B3GAT3 B4GALNT1 B4GALNT3 B4GALNT4 B4GALT5 BAALC BACE2 BACH2 BAIAP2 BAMBI BARX1 BARX2 BASP1 BCAT1 BCL2 BCL9 BCL9L BCR BDKRB1 BEST1 BGN BICD1 BICRAL BIRC3 BLTP2 BMAL1 BMP1 BMP2 BMP5 BMP6 BMPR1B BNC2 BNIP3 BPGM BPIFB4 BSN BTBD19 BTG2 BZW2 C10orf105 C10orf71 C17orf67 C1QL1 C1QL4 C1QTNF2 C1QTNF5 C1QTNF7 C1orf122 C1orf74 C2orf72 C3orf52 C3orf70 C4B C5AR2 C6orf141 C7 CA11 CA12 CA2 CA5B CABYR CACHD1 CACNA1G CACNA1H CACNB1 CADM1 CADM4 CALCA CAMK2A CAMK2G CAMK4 CAMKK1 CAPG CAPN14 CAPN2 CAPN6 CAPS CARD19 CARMIL3 CASKIN1 CASP3 CASP4 CASQ2 CASZ1 CAV1 CBX5 CC2D2A CCBE1 CCDC152 CCDC170 CCDC74B CCDC85A CCDC85C CCDC91 CCL20 CCL7 CCN6 CCND3 CCNDBP1 CCNJ CCSER2 CD163L1 CD1D CD200 CD22 CD248 CD34 CD40 CD55 CD70 CD74 CD80 CD81 CD82 CD83 CDC42EP4 CDC50B CDH11 CDH13 CDH15 CDH5 CDH8 CDHR1 CDKN1C CDON CDR2 CDR2L CEBPB CEBPD CEBPG CELSR1 CELSR2 CEP170B CEP70 CERCAM CERK CES1 CFAP65 CFAP70 CFB CFH CGNL1 CGREF1 CHAC2 CHAD CHADL CHD6 CHD7 CHDH CHI3L1 CHKA CHN1 CHPT1 CHRDL1 CHRDL2 CHST1 CHST6 CHST8 CHSY3 CIDEC CILP CILP2 CIMAP3 CITED2 CITED4 CKB CLCNKA CLDN1 CLDN11 CLDN14 CLDN23 CLDN4 CLDN5 CLGN CLIC5 CLIP2 CLN8 CLSTN3 CLTCL1 CMIP CMKLR1 CMTM5 CNGB1 CNKSR3 CNTN3 CNTNAP1 CNTNAP2 COL10A1 COL11A2 COL12A1 COL13A1 COL14A1 COL15A1 COL16A1 COL18A1 COL1A1 COL1A2 COL22A1 COL25A1 COL2A1 COL4A1 COL4A2 COL4A4 COL4A6 COL5A1 COL5A2 COL6A1 COL6A2 COL6A3 COL8A2 COL9A2 COL9A3 COLGALT1 COMP COXFA4L2 CPA4 CPED1 CPM CPN2 CPNE5 CPNE7 CPNE8 CPT1C CPZ CRABP1 CRABP2 CRACD CRACDL CREB3L1 CREB5 CREBBP CRHBP CRIP2 CRISPLD1 CRLF1 CRTAC1 CRTAP CRY1 CRYAB CRYBA2 CRYZ CSDC2 CSF1 CSGALNACT1 CSPG5 CTAGE8 CTH CTHRC1 CTNND2 CTSK CTSL CUBN CX3CL1 CXCL1 CXCL13 CXCL14 CXCL5 CYB561 CYB5B CYP24A1 CYP26A1 CYP27A1 CYP3A5 CYP4X1 CYRIA CYS1 CYSLTR1 CYTH3 CYTL1 CYYR1 DAB2 DAB2IP DACH1 DACH2 DAXX DBNDD1 DBX2 DCHS1 DCLK1 DCN DCXR DDAH1 DDR1 DDR2 DENND11 DENND3 DEPTOR DESI2 DGAT2 DGKA DGKD DGKE DGKG DGKI DHRS2 DHRS3 DHX34 DICER1 DIO2 DIP2C DIPK1C DIXDC1 DKK3 DLG1 DLG4 DLK1 DLX2 DLX3 DLX4 DLX5 DLX6 DMP1 DNAJB5 DNAJC1 DNAJC15 DNER DNM1 DNM3 DOC2B DOCK11 DOCK4 DOCK9 DOK6 DPT DSC2 DSTN DSTYK DTNA DTX4 DUSP10 DUSP18 DUSP26 DUSP5 DUSP6 DUSP7 DYNC1LI2 E2F7 E2F8 EBF1 EBP ECHDC3 ECM1 EDIL3 EDN3 EDNRB EEF2K EFEMP1 EFHD1 EFHD2 EFNB2 EFR3B EGFL6 EGFL8 EGR2 EHBP1L1 EHD1 EHD4 EIF4E3 ELF4 ELK3 ELN ELOVL6 ELOVL7 EMB EMID1 EMILIN1 EMILIN2 EMILIN3 EML6 EMP2 EMP3 EN2 ENAH ENKUR ENO2 ENOX1 ENPEP ENPP1 ENPP2 ENPP4 ENPP5 ENTPD3 ENTPD7 ENTREP3 EPDR1 EPHA2 EPHB2 EPN2 EPS8 ERC2 ERCC1 ERFE ERG ERRFI1 ERVMER34-1 ETS2 ETV5 EVI5 EXT1 EXT2 EYA1 EYA2 F11R F13A1 F2RL1 F3 FABP4 FABP5 FABP7 FADS1 FADS2 FAIM FAM107A FAM110C FAM111A FAM117A FAM13A FAM180A FAM234B FAM43B FAM47E-STBD1 FAM89A FAM89B FAP FASN FAT1 FAT2 FAT3 FAXC FAXDC2 FBLN1 FBLN5 FBLN7 FBN2 FBXO16 FBXO27 FBXO32 FDPS FERMT1 FGD3 FGD4 FGF1 FGF13 FGF18 FGF2 FGF7 FGF9 FGFBP2 FGFR1 FGFR2 FGFR3 FGFR4 FGG FHL2 FHOD3 FIBIN FIGN FJX1 FKBP10 FKBP5 FLCN FLNB FLT1 FLVCR2 FMNL2 FMO4 FMO5 FMOD FN1 FNDC1 FNDC3B FOLR1 FOSL1 FOXA2 FOXA3 FOXC1 FOXO1 FOXO4 FOXP1 FOXP4 FRAS1 FRMD6 FRZB FST FSTL1 FSTL3 FTCD FTH1 FUT4 FXYD1 FXYD3 FXYD5 FXYD6 FYN FZD10 FZD5 FZD6 FZD8 G0S2 G6PC1 GAA GABRE GALNT10 GALNT15 GALNT16 GALNT17 GALNT18 GALNT5 GAS1 GAS2 GAS2L1 GAS6 GASK1B GATA3 GATAD2A GBGT1 GDF15 GFRA1 GGN GHR GLI2 GLIPR1 GLIPR2 GLIS2 GLRB GLT8D2 GMDS GNA13 GNPNAT1 GOLT1B GP1BA GPC3 GPCPD1 GPER1 GPHRA GPR153 GPR161 GPR176 GPR68 GPR87 GPRC5A GPRC5B GPRC5C GPSM1 GPX3 GRAMD1C GRAMD2A GRAMD4 GRB10 GRB14 GREM1 GRHL1 GRIA1 GRIA3 GRIK2 GRIK5 GRIN2D GRINA GSDMC GSE1 GSTA1 GUCY1B1 GULP1 GUSB GXYLT2 GYG1 GYG2 GZF1 H2AC6 H2BC12 H2BC21 H2BC5 HACD3 HACD4 HADH HAPLN1 HAPLN3 HBEGF HCAR2 HDC HECTD2 HERC1 HES6 HEXB HEY1 HEY2 HFE HGF HHIP HHIPL2 HHLA1 HILPDA HIVEP2 HLA-A HLA-B HLA-DQA1 HLA-DQB1 HLCS HLX HMCN1 HMGA1 HMGA2 HNMT HOMER2 HOPX HOXB6 HOXD1 HP1BP3 HPCAL4 HRH1 HS3ST1 HS3ST3B1 HSBP1L1 HSD17B11 HSD17B4 HSD3B7 HSPB3 HSPB7 HTATIP2 HTR7 HTRA1 HUNK IBSP ICAM1 ICOSLG ID4 IDH1 IDS IER3 IFI27L2 IGF1 IGF1R IGFBP7 IGSF3 IHH IKBKB IL11 IL17B IL17D IL17RB IL17RC IL18BP IL1A IL1RAP IL20RB IL23R IL2RG IL33R IMPA2 IMPDH1 INAFM2 INF2 INHBA INHBE INKA2 INSC INSR INTS6L INTU IQCJ-SCHIP1 IQCK IQSEC3 IQUB IRAG1 IRAK2 IRF4 IRF6 IRX3 IRX5 ISG20 ITGA10 ITGA11 ITGA2 ITGA5 ITGA8 ITGB5 ITGBL1 ITIH5 ITM2A ITM2C ITPK1 ITPKB ITPR3 ITPRIP IVL JADE1 JAK2 JCAD JMJD1C JUP KANK1 KBTBD8 KCNA1 KCNB1 KCND3 KCNE4 KCNH2 KCNIP3 KCNJ2 KCNMA1 KCNMB1 KCNMB2 KCNN3 KCNN4 KCNQ5 KCNS3 KCTD12 KCTD7 KDM6B KERA KIAA0513 KIAA0586 KIAA1549 KIAA1755 KIF1A KIF26B KIF5C KIFC3 KLF12 KLF15 KLF4 KLF5 KLF7 KLHDC7A KLHL13 KLHL18 KLHL29 KLHL4 KLHL42 KNOP1 KRT17 KRT222 KRT6A KRT7 KRT86 L3MBTL4 LAG3 LAMA1 LAMA3 LAMB3 LAMC1 LAMC2 LAMC3 LAYN LBH LBP LCN2 LCTL LDHB LDLRAD4 LEF1 LEFTY2 LENG9 LETM2 LGALS3 LGALS7 LGALSL LGI4 LGR6 LHFPL2 LHFPL6 LHX9 LIF LIFR LIMK1 LIMS1 LIPG LITAF LLGL1 LMO2 LMO3 LMOD1 LONRF1 LOX LOXL1 LOXL2 LPAR3 LPCAT3 LPL LRIG1 LRIG3 LRP5 LRRC1 LRRC15 LRRC32 LRRC38 LRRC75B LRRC8C LRRFIP1 LRRN2 LRRN4CL LSR LSS LTBP1 LTBP2 LTBP3 LTBP4 LTBR LTK LXN LYPD1 LYPD5 LYPD6 LZTS1 M1AP MAB21L3 MAFB MAFK MAGEE1 MAN2B1 MANSC1 MAOA MAOB MAP1S MAP2K6 MAP3K5 MAP3K6 MAP4K3 MAP7 MAP7D1 MAP9 MAPK10 MARCHF3 MARVELD2 MASP1 MATN1 MATN2 MATN3 MBOAT1 MBP MCAM MCUB MDC1 MDGA1 MDH1 ME1 MEF2A MEGF10 MELTF MEOX1 MEOX2 MEPE MET MFAP2 MFAP3L MFAP4 MFAP5 MFSD2A MGMT MGP MGST1 MGST2 MICAL2 MINDY3 MKLN1 MKX MLC1 MLPH MME MMP10 MMP13 MMP15 MMP16 MMP17 MMP2 MMP23B MMP3 MNMIP1 MOB3B MOB3C MORN4 MPIG6B MPPE1 MRPL44 MRPS6 MRTFA MRTFB MSANTD3 MSANTD3-TMEFF1 MSC MSMO1 MSMP MT1A MT1G MT1X MTCP1 MTMR11 MTURN MUC5AC MUC5B MXRA5 MYADM MYBPC1 MYBPH MYEF2 MYH11 MYH14 MYH9 MYL2 MYL9 MYO10 MYO1D MYO5A MYO5C MYOCD MYOM1 MYOM3 N4BP2L1 NAAA NABP1 NALCN NAMPT NARS2 NATD1 NAV1 NAV2 NBPF12 NCAM2 NCOA3 NCOA6 NCOR2 NCR3LG1 NDP NDRG1 NDRG2 NEDD4 NEDD4L NEK7 NELL1 NEO1 NET1 NFATC1 NFATC2 NFATC4 NFIX NFKB1 NFKB2 NFKBIA NFKBID NFKBIZ NFYB NGF NGFR NHERF2 NHSL3 NIBAN1 NIM1K NINJ1 NINJ2 NIPA1 NIPAL2 NIT2 NKX3-2 NLGN2 NLGN4X NLRP1 NLRP3 NOG NOL4L NOS2 NOTCH2 NOTUM NOX4 NPDC1 NPIPA8 NPR3 NPTX2 NPW NPY2R NQO1 NR4A3 NR5A2 NRBP2 NREP NRG1 NRIP3 NRK NRP2 NRXN3 NSD2 NSUN5 NT5DC1 NTRK2 NUAK1 NUDT4 NXF3 NXPH3 NXPH4 OAF OCIAD2 ODF2L OGN OLFM2 OLFML2A OLFML2B OPHN1 OR51E2 ORAI2 ORAI3 ORM1 ORM2 OSBPL1A OSBPL5 OTUD4 OTULINL OVGP1 OXCT1 OXCT2 OXGR1 P2RX6 P3H4 P4HA3 PABPC1L PAK3 PALM PANX2 PANX3 PAPLN PAPPA PATJ PBX2 PCDH10 PCDH15 PCGF2 PCOLCE PCP4L1 PCSK1N PCSK2 PCSK5 PCSK6 PCSK9 PCYT2 PDCD6 PDE11A PDE3A PDE4C PDE4DIP PDE7A PDE7B PDE8A PDE8B PDGFA PDGFC PDGFD PDGFRA PDHX PDK4 PDLIM1 PDLIM7 PDPK1 PEA15 PEBP1 PECR PEG10 PELI1 PELI2 PENK PER1 PF4 PFKP PGAM2 PGAP4 PGM2L1 PHC1 PHEX PHF1 PHF19 PHLDA2 PHLDB1 PHLDB2 PHOSPHO1 PIEZO1 PIP4K2A PIR PITPNM3 PKD1 PKDCC PKIA PKIG PKN3 PKNOX2 PKP1 PLAT PLAUR PLCB4 PLCD1 PLEC PLEK2 PLEKHA1 PLEKHF1 PLEKHG5 PLEKHG6 PLEKHS1 PLIN2 PLN PLOD1 PLOD2 PLP1 PLP2 PLPP3 PLSCR1 PLXDC1 PLXDC2 PLXNA4 PLXNB1 PLXNB3 PMEPA1 PMP2 PMS1 PNCK PNP PODN PODNL1 PODXL POGK POLR3G PON2 POU2F2 PPA1 PPARG PPDPF PPIF PPM1L PPP1R13L PPP1R14C PPP1R1B PPP1R1C PPP1R3C PPP1R3D PPP2R1B PPP2R3A PRB1 PRB2 PRDM15 PRG4 PRICKLE1 PRKAB2 PRKAG2 PRKAR2B PRKG2 PRKX PRMT9 PRODH PROK2 PRPF40B PRPSAP1 PRR13 PRR16 PRR5 PRR5L PRRG4 PRTG PRUNE2 PRX PSAT1 PSCA PSMB8 PTCH1 PTGDS PTGER3 PTGFRN PTGIS PTGR2 PTGS1 PTGS2 PTH1R PTHLH PTK2B PTMS PTP4A1 PTPN11 PTPN14 PTPRD PTPRE PTPRF PTPRU PTX3 PUM1 PWWP3B PXDN PXK PXYLP1 PYGL QRICH2 R3HDML RAB11FIP5 RAB15 RAB23 RAB27B RAI14 RALB RAMP1 RAP1GAP2 RAPGEF3 RAPGEF5 RASA3 RASA4 RASA4B RASAL2 RASD1 RASL10A RASL11B RASSF8 RBM43 RBMS1 RBP4 RBPMS RBPMS2 RBSN RCAN1 RCAN2 RCBTB2 RCL1 RCN3 RDX RECQL REEP1 REEP6 RELA RELB RELT REPIN1 REPS2 RFFL RFLNA RFLNB RFPL4B RFX4 RGL2 RGL3 RGL4 RGS16 RGS5 RGS7BP RHBDF1 RHBDL2 RHOBTB3 RHOF RHOJ RIN1 RIOK3 RIPPLY3 RNASE4 RNF128 RNF144A RNF19B RNF217 RNF24 RNF39 ROR2 RORA RPGR RPS6KA5 RPS6KA6 RPTN RSF1 RSPO4 RTEL1 RTKN RTN1 RTN4RL1 RUMY1 RUMY2 RUNX2 RUNX3 RXRA S100A1 S100A3 S100A4 S100B S100P S1PR3 SAA1 SAA2 SACK1G SACK1H SALL1 SAMD11 SAMD14 SAMHD1 SAP30 SASH1 SAT1 SATB1 SATB2 SBSPON SCARA5 SCARF1 SCD SCD5 SCG2 SCIN SCN1A SCN3B SCN9A SCNN1A SCNN1G SCRG1 SCUBE1 SCUBE2 SCX SDC1 SDK1 SEC14L2 SELENBP1 SELENOP SEMA3A SEMA3C SEMA3E SEMA3F SEMA4B SEMA4D SEMA4F SEMA7A SEPSECS SEPTIN4 SEPTIN6 SEPTIN9 SERINC2 SERINC5 SERPINA1 SERPINB1 SERPINE1 SERPINF1 SERPING1 SERPINI1 SERTAD4 SESN1 SETD1A SFN SFT2D3 SFXN3 SGCB SGCG SGK1 SGMS2 SH3BGR SH3BGRL3 SH3BP2 SH3BP4 SH3RF3 SHB SHISAL1 SHROOM3 SIPA1L2 SIPA1L3 SIRAL2 SLC12A6 SLC12A7 SLC13A4 SLC13A5 SLC16A10 SLC19A2 SLC1A1 SLC22A15 SLC23A3 SLC24A2 SLC25A10 SLC25A24 SLC25A29 SLC26A11 SLC26A2 SLC27A2 SLC29A1 SLC29A2 SLC2A4 SLC35D1 SLC35E4 SLC35F2 SLC36A1 SLC38A4 SLC38A5 SLC39A11 SLC39A13 SLC40A1 SLC41A2 SLC43A2 SLC44A1 SLC44A2 SLC45A3 SLC47A1 SLC48A1 SLC4A2 SLC52A2 SLC67A1 SLC6A13 SLC6A6 SLC6A9 SLC7A1 SLC7A14 SLC7A6 SLC7A8 SLC8A3 SLCO4A1 SLCO4C1 SLFN5 SLPI SMAD6 SMAD9 SMIM5 SMOC1 SMPD3 SMURF2 SMYD2 SNED1 SNORC SNTA1 SNTB1 SNX18 SNX22 SNX9 SOCS2 SOCS3 SOD2 SORBS1 SORCS2 SORD SOST SOX11 SOX18 SOX6 SP7 SPARCL1 SPATA2L SPATA9 SPINK5 SPINK9 SPOCD1 SPON1 SPP1 SPRY2 SPRY4 SPTBN2 SPTBN5 SPTLC3 SPX SRCAP SRGN SRPX2 SSC5D SSTR2 ST3GAL5 ST6GAL2 ST6GALNAC2 ST6GALNAC5 STAC2 STARD10 STARD9 STAT5A STEAP2 STEAP3 STEAP4 STIM1 STIM2 STING1 STK26 STK38 STK39 STK40 STMN1 STOM STON1 STRBP STUM STX1A STX1B STXBP2 STXBP6 SUGCT SULF2 SULT1A1 SULT1B1 SULT1C2 SULT1E1 SUN1 SUSD6 SV2A SVIL SVIP SYNE3 SYNGAP1 SYNGR1 SYNJ2 SYT13 TACC2 TAFA5 TAGLN2 TALDO1 TANC1 TAP2 TARBP1 TBC1D1 TBC1D30 TBC1D8B TBCD TBX15 TBX2 TCEAL2 TCF19 TCF4 TCF7L2 TCIRG1 TCN2 TCP11L2 TDRD9 TENM3 TENT4A TES TET3 TFCP2L1 TFEB TFPI TFPI2 TGFB1 TGFB3 TGFBI TGFBR1 TGFBR2 TGM2 THBS2 THBS3 THBS4 THNSL2 THOC2 THRB THSD7B THY1 TIAM2 TICAM1 TIMP2 TIMP3 TINAGL1 TIPARP TIPE3 TLCD4 TLE4 TLN2 TLR4 TM4SF1 TMC6 TMEM114 TMEM130 TMEM132A TMEM132E TMEM135 TMEM150C TMEM154 TMEM204 TMEM212 TMEM47 TMEM63C TMEM65 TMEM87B TMEM88 TMPRSS5 TMSB10 TMSB4X TMTC2 TMX1 TNC TNFAIP2 TNFAIP6 TNFRSF11A TNFRSF12A TNFRSF1A TNFRSF25 TNFRSF6B TNFSF10 TNFSF9 TNIP2 TNMD TNNT3 TNS1 TNS3 TOP1 TOR4A TOX TOX2 TPBG TPD52L1 TPM2 TPSG1 TRAF3 TRAF3IP3 TRAF4 TRAFD1 TREH TRHDE TRIM22 TRIM3 TRIM35 TRIM36 TRIM58 TRIM63 TRIM67 TRIOBP TRMT9B TRPM2 TRPV4 TSC22D3 TSC22D4 TSEN2 TSHZ1 TSPAN12 TSPAN13 TSPAN14 TSPAN18 TSPAN2 TSPAN7 TSPAN9 TTLL7 TTYH3 TUBA8 TUBB TUBB2B TUBB6 TWIST1 TXNIP TXNRD1 TYRO3 TYW3 UBASH3B UBE2D1 UBE2QL1 UBE2W UBR7 UCHL1 UCK2 UCMA UGDH UGP2 UHRF2 ULK3 UNC5C UPK1B USH1C USP12 USP25 USP53 USP54 VARS1 VARS2 VASH1 VASP VAV3 VCAN VEGFA VEGFC VIPR1 VIT VPS13A VPS13B VPS37B VPS37C VPS51 VSIG10 VSTM2L VSTM4 VWDE WDPCP WDR35 WDR37 WDR86 WDR91 WFDC2 WIPF1 WNK2 WNK4 WNT16 WNT4 WNT5A WNT5B WNT9A WSCD2 WWC3 WWTR1 XAGE1B XDH XKR9 XPO1 ZBED6 ZBTB12 ZBTB16 ZBTB20 ZC3H12C ZC3HAV1 ZEB1 ZFP41 ZFYVE16 ZMIZ1 ZMIZ2 ZNF185 ZNF219 ZNF365 ZNF385A ZNF385B ZNF423 ZNF441 ZNF503 ZNF521 ZNF563 ZNF608 ZNF680 ZNF703 ZNF704 ZNF707 ZNF827 ZNF853 ZNFX1 ZNHIT3 ZSWIM4

Column: elife-79925-supp2.xlsx-supplemental_file_2e-gene
Genes (40): AEBP1 ATOH8 BCL11A CEBPD CREB3L1 EGR2 EGR3 ELK3 ERG FOXA1 FOXA2 FOXA3 FOXO4 FOXP1 FOXS1 GLIS2 HES6 HEYL KLF15 MAFK MEOX1 MEOX2 MSC MSX2 NFATC2 NFIX NKX3-2 PKNOX2 POU2F2 RBPJL SGSM2 SOX11 SOX18 SP7 ZBTB16 ZEB1 ZNF219 ZNF365 ZNF385B ZNF521

Column: elife-79925-supp2.xlsx-supplemental_file_2e-symbol
Genes (41): AEBP1 ATOH8 BCL11A CEBPD CREB3L1 EGR2 EGR3 ELK3 ERG FOXA1 FOXA2 FOXA3 FOXO4 FOXP1 FOXS1 GLIS2 HES6 HEYL KLF15 MAFK MEOX1 MEOX2 MSC MSX2 NFATC2 NFIX NKX3-2 PKNOX2 POU2F2 RBPJL SGSM2 SOX11 SOX18 SP7 ZBTB16 ZEB1 ZNF219 ZNF365 ZNF385B ZNF521 ZNF84

Column: elife-79925-supp2.xlsx-supplemental_file_2f-gene
Genes (167): AEBP1 AEBP2 AIRE ALX1 ARID5B ATOH8 BMAL1 BMAL2 BNC2 CDC5L CEBPA CEBPB CEBPD CEBPG CREB3L1 DBX2 DLX3 DLX4 DLX5 DPF1 EBF1 EBF2 EBF4 EGR2 ELK3 ELK4 EPAS1 ERG ETS2 ETV5 FEZF2 FOSL1 FOXA2 FOXA3 FOXF2 FOXL1 FOXN3 FOXO1 FOXO4 FOXO6 FOXP1 FOXP2 FOXP4 FOXS1 GATA2 GLIS2 GZF1 HES6 HEY1 HEYL HIVEP2 HLX HMGA1 HMGA2 HMGN3 HOXB13 HOXD1 IRF4 IRF6 IRX3 IRX5 KCNIP3 KLF12 KLF15 KLF4 KLF5 KLF7 KLF9 L3MBTL4 LHX9 MAFB MAFK MBNL2 MECOM MEF2A MEOX1 MEOX2 MKX MSANTD3 MSC MSX2 MYBL1 MYCN NFATC2 NFATC4 NFIL3 NFIX NFKB1 NFKB2 NKX3-2 NR2F2 NR4A2 NR4A3 PHF19 PITX3 PKNOX2 PLAGL2 POGK POU2F2 POU6F1 PPARG PRDM2 PRRX1 PRRX2 PURG RELA RELB REPIN1 RUNX2 RUNX3 RXRA SALL1 SATB1 SGSM2 SKI SKIL SMAD9 SNAI1 SOX11 SOX15 SOX18 SOX6 SOX8 SP110 SP7 SRCAP SREBF1 TBX15 TBX18 TBX2 TCFL5 TET3 TFCP2L1 TFEB TRPS1 TSHZ1 ZBTB14 ZBTB16 ZBTB46 ZBTB7C ZEB1 ZFHX3 ZIC3 ZIC4 ZKSCAN8 ZNF202 ZNF219 ZNF276 ZNF28 ZNF316 ZNF362 ZNF365 ZNF37A ZNF385B ZNF444 ZNF449 ZNF467 ZNF469 ZNF503 ZNF521 ZNF608 ZNF680 ZNF703 ZNF704 ZNF707 ZNF782 ZNF853

Column: elife-79925-supp2.xlsx-supplemental_file_2f-symbol
Genes (173): AEBP1 AEBP2 AIRE ALX1 ARID5B ATOH8 BMAL1 BMAL2 BNC2 CDC5L CEBPA CEBPB CEBPD CEBPG CREB3L1 DACH1 DBX2 DLX3 DLX4 DLX5 DPF1 EBF1 EBF2 EBF4 EGR2 ELK3 ELK4 EPAS1 ERG ETS2 ETV5 FEZF2 FOSL1 FOXA2 FOXA3 FOXF2 FOXL1 FOXN3 FOXO1 FOXO4 FOXO6 FOXP1 FOXP2 FOXP4 FOXS1 GATA2 GATAD2B GLIS2 GZF1 HES6 HEY1 HEYL HIVEP2 HLX HMGA1 HMGA2 HMGN3 HOXB13 HOXD1 IRF4 IRF6 IRX3 IRX5 KCNIP3 KLF12 KLF15 KLF4 KLF5 KLF7 KLF9 L3MBTL4 LHX9 MAFB MAFK MBNL2 MECOM MEF2A MEOX1 MEOX2 MKX MSANTD3 MSC MSX2 MYBL1 MYCN NFATC2 NFATC4 NFIL3 NFIX NFKB1 NFKB2 NKX3-2 NR2F2 NR4A2 NR4A3 PCGF2 PHF19 PITX3 PKNOX2 PLAGL2 POGK POU2F2 POU6F1 PPARG PRDM2 PRRX1 PRRX2 PURG RELA RELB REPIN1 RUNX2 RUNX3 RXRA RXRB SALL1 SATB1 SGSM2 SKI SKIL SMAD9 SNAI1 SOX11 SOX15 SOX18 SOX6 SOX8 SP110 SP7 SRCAP SREBF1 TBX15 TBX18 TBX2 TCFL5 TET3 TFCP2L1 TFEB TRPS1 TSHZ1 ZBTB14 ZBTB16 ZBTB46 ZBTB7C ZEB1 ZFHX3 ZIC3 ZIC4 ZKSCAN8 ZNF202 ZNF219 ZNF26 ZNF276 ZNF28 ZNF311 ZNF316 ZNF362 ZNF365 ZNF37A ZNF385B ZNF444 ZNF449 ZNF467 ZNF469 ZNF503 ZNF521 ZNF608 ZNF680 ZNF703 ZNF704 ZNF707 ZNF782 ZNF853

Column: elife-79925-supp2.xlsx-supplemental_file_2g-gene
Genes (144): AEBP1 AIRE ARID5B ATF6B ATOH8 BACH2 BARX1 BARX2 BMAL1 BNC2 CASZ1 CEBPB CEBPD CEBPG CREB3L1 CREB5 DACH2 DBX2 DLX2 DLX3 DLX4 DLX5 DLX6 E2F7 E2F8 EBF1 EGR2 ELF4 ELK3 EN2 ERG ETS2 ETV5 FOSL1 FOXA2 FOXA3 FOXC1 FOXO1 FOXO4 FOXP1 FOXP4 GATA3 GATAD2A GLI2 GLIS2 GRHL1 GZF1 HES6 HEY1 HEY2 HIVEP2 HLX HMGA1 HMGA2 HOXB6 HOXD1 IRF4 IRF6 IRX3 IRX5 KCNIP3 KLF12 KLF15 KLF4 KLF5 KLF7 L3MBTL4 LEF1 LHX9 MAFB MAFK MEF2A MEOX1 MEOX2 MKX MSANTD3 MSC NCOA3 NFATC1 NFATC2 NFATC4 NFIX NFKB1 NFKB2 NFYB NKX3-2 NR4A3 NR5A2 PHF19 PKNOX2 PLSCR1 POGK POU2F2 PPARG PRDM15 RELA RELB REPIN1 RFX4 RORA RUNX2 RUNX3 RXRA SALL1 SATB1 SATB2 SMAD9 SOX11 SOX18 SOX6 SP7 SRCAP STAT5A TBX15 TBX2 TCF4 TCF7L2 TET3 TFCP2L1 TFEB THRB TRAFD1 TSHZ1 TWIST1 ZBED6 ZBTB16 ZBTB20 ZEB1 ZNF219 ZNF365 ZNF385A ZNF385B ZNF423 ZNF441 ZNF503 ZNF521 ZNF563 ZNF608 ZNF680 ZNF703 ZNF704 ZNF707 ZNF827 ZNF853

Column: elife-79925-supp2.xlsx-supplemental_file_2g-symbol
Genes (150): AEBP1 AIRE ARID5B ATF6B ATOH8 BACH2 BARX1 BARX2 BMAL1 BNC2 CASZ1 CEBPB CEBPD CEBPG CREB3L1 CREB5 DACH1 DACH2 DBX2 DLX2 DLX3 DLX4 DLX5 DLX6 E2F7 E2F8 EBF1 EGR2 ELF4 ELK3 EN2 ERG ETS2 ETV5 FOSL1 FOXA2 FOXA3 FOXC1 FOXO1 FOXO4 FOXP1 FOXP4 GATA3 GATAD2A GLI2 GLIS2 GRHL1 GZF1 HES6 HEY1 HEY2 HIVEP2 HLX HMGA1 HMGA2 HOXB6 HOXD1 IRF4 IRF6 IRX3 IRX5 KCNIP3 KLF12 KLF15 KLF4 KLF5 KLF7 L3MBTL4 LEF1 LHX9 MAFB MAFK MEF2A MEOX1 MEOX2 MKX MSANTD3 MSC NCOA3 NFATC1 NFATC2 NFATC4 NFIX NFKB1 NFKB2 NFYB NKX3-2 NR4A3 NR5A2 PBX2 PCGF2 PHF1 PHF19 PKNOX2 PLSCR1 POGK POU2F2 PPARG PRDM15 RELA RELB REPIN1 RFX4 RORA RUNX2 RUNX3 RXRA SALL1 SATB1 SATB2 SMAD9 SOX11 SOX18 SOX6 SP7 SRCAP STAT5A TBX15 TBX2 TCF4 TCF7L2 TET3 TFCP2L1 TFEB THRB TRAFD1 TSHZ1 TWIST1 ZBED6 ZBTB12 ZBTB16 ZBTB20 ZEB1 ZFP41 ZNF219 ZNF365 ZNF385A ZNF385B ZNF423 ZNF441 ZNF503 ZNF521 ZNF563 ZNF608 ZNF680 ZNF703 ZNF704 ZNF707 ZNF827 ZNF853

Column: elife-79925-supp2.xlsx-supplemental_file_2h-Unnamed_2
Genes (43): AEBP2 BMAL2 CEBPA DPF1 EBF2 EBF4 ELK4 FEZF2 FOXN3 FOXO6 FOXP2 GATAD2B MBNL2 MECOM MYBL1 NR2F2 NR4A2 PLAGL2 POU6F1 PRDM2 PRRX1 PURG RXRB SKI SKIL SOX15 TRPS1 ZBTB14 ZBTB7C ZFHX3 ZIC3 ZIC4 ZKSCAN8 ZNF202 ZNF26 ZNF276 ZNF316 ZNF362 ZNF37A ZNF444 ZNF449 ZNF467 ZNF782

Column: elife-79925-supp2.xlsx-supplemental_file_2h-Unnamed_3
Genes (34): AIRE BMAL1 BNC2 CEBPG ETV5 FOSL1 FOXP4 HIVEP2 HMGA1 HMGA2 HOXD1 KLF12 KLF4 KLF7 LHX9 MEF2A MKX MSANTD3 NFATC4 NFKB1 NFKB2 PCGF2 PHF19 POGK RELA RELB REPIN1 SRCAP TET3 TFEB TSHZ1 ZNF704 ZNF707 ZNF853

Column: elife-79925-supp2.xlsx-supplemental_file_2h-Unnamed_4
Genes (23): BARX1 BARX2 CREB5 E2F7 ELF4 EN2 GATAD2A GLI2 NCOA3 NFATC1 NFYB PBX2 PHF1 PRDM15 RORA STAT5A TCF4 TWIST1 ZBED6 ZBTB12 ZNF385A ZNF423 ZNF827

Column: elife-79925-supp2.xlsx-supplemental_file_2h-Unnamed_5
Genes (21): AEBP1 CREB3L1 EGR2 ELK3 ERG FOXP1 GLIS2 HES6 MAFK MEOX1 MEOX2 MSC NFATC2 NFIX PKNOX2 POU2F2 SOX11 ZEB1 ZNF219 ZNF365 ZNF521

Column: elife-79925-supp2.xlsx-supplemental_file_2i-Unnamed_2
Genes (23): ALX1 CDC5L EPAS1 FOXF2 FOXL1 GATA2 HMGN3 HOXB13 KLF9 MYCN NFIL3 PITX3 PRRX2 SNAI1 SOX8 SP110 SREBF1 TBX18 TCFL5 ZBTB46 ZNF28 ZNF311 ZNF469

Column: elife-79925-supp2.xlsx-supplemental_file_2i-Unnamed_3
Genes (37): ARID5B CEBPB DACH1 DBX2 DLX3 DLX4 DLX5 EBF1 ETS2 FOXO1 GZF1 HEY1 HLX IRF4 IRF6 IRX3 IRX5 KCNIP3 KLF5 L3MBTL4 MAFB NR4A3 PPARG RUNX2 RUNX3 RXRA SALL1 SATB1 SMAD9 SOX6 TBX15 TBX2 TFCP2L1 ZNF503 ZNF608 ZNF680 ZNF703

Column: elife-79925-supp2.xlsx-supplemental_file_2i-Unnamed_4
Genes (24): ATF6B BACH2 CASZ1 DACH2 DLX2 DLX6 E2F8 FOXC1 GATA3 GRHL1 HEY2 HOXB6 LEF1 NR5A2 PLSCR1 RFX4 SATB2 TCF7L2 THRB TRAFD1 ZBTB20 ZFP41 ZNF441 ZNF563

Column: elife-79925-supp2.xlsx-supplemental_file_2i-Unnamed_5
Genes (11): ATOH8 CEBPD FOXA2 FOXA3 FOXO4 KLF15 NKX3-2 SOX18 SP7 ZBTB16 ZNF385B

Column: elife-79925-supp4.xlsx-supplementary_file_4b-gene
Caption: (promoter) accessibility, and (3) distal (enhancer) activity, defined as a cis-regulatory score (see Methods, **Supplementary file 4a**)  Gene regulatory behaviors.(a) Summarized statistics comparing genes grouped by regulatory behavior. (b) Significant genes assigned to cluster 1 - ‘Poorly explained.’ DESeq2 DEG statistics for all genes are shown, along with the amount of variance in gene expression which was ascribed to either enhancer cis-regulatory scores, promoter accessibility, the interaction term, and variance which could not be explained, ‘Unexplained.’ (c) Significant genes assigned to cluster 2 - ‘Combo-centric.’ (d) Significant genes assigned to cluster 3 - ‘Promoter-centric.’ (e) Significant genes assigned to cluster 4 - ‘Enhancer-centric.’ (f) The set of differentially-expressed transcription factors for which motif enrichments were tested in regulatory sequences associated with genes falling in different regulatory groups. Columns I-K indicates whether a significant enrichment was observed for promoter-centric, enhancer-centric, or combo-centric genes. Column L indicates the direction of the differential expression of a given TF. (g) Results of motif enrichment testing for promoters of promoter-centric genes. Columns E-G refers to the enrichment statistics for BMP-biased DEGs. Columns I-K refers to enrichment statistics for TGF-biased DEGs. Sets of TFs are grouped based on their lineage-specificity behaviors. (h) Results of motif enrichment testing for putative enhancers of enhancer-centric genes. Columns E-I refers to the enrichment statistics for BMP-biased DEGs. Columns J-O refers to enrichment statistics for TGF-biased DEGs. ‘GENOME_TAG’ refers to enrichment results when using the entire genome as a background set. Sets of TFs are grouped based on their lineage-specificity behaviors. (i) Results of motif enrichment testing for putative enhancers of combo-centric genes. Columns E-I refers to the enrichment statistics for BMP-biased DEGs. Columns J-O refers to enrichment statistics for TGF-biased DEGs. ‘GENOME_TAG’ refers to enrichment results when using the entire genome as a background set. Sets of TFs are grouped based on their lineage-specificity behaviors
Genes (811): AASDH AASDHPPT ABCA1 ABCB9 ABCF1 ABCF2 ABCG2 ABR ABTB3 ACBD4 ACHE ACTN1 ACTN4 ACTR1B ADAM10 ADAM11 ADAMTS2 ADAMTS4 ADISSP ADPRH ADPRM AGGF1 AGPAT2 AGRN AKAP12 AKR1C3 ALDH4A1 ALS2 ANGPTL2 ANGPTL5 ANKFY1 ANKRD10 ANKRD36B ANKRD37 ANKRD52 ANKRD65 ANO10 ANXA2R AP1S1 AP3D1 AP3S1 AP4B1 APBA2 APBB2 APOO ARF3 ARHGAP11A ARHGAP15 ARHGDIB ARHGEF17 ARHGEF39 ARID3A ARL15 ARL8A ARL8B ARPC5L ARSI ARVCF ASB3 ASB6 ASPH ATAT1 ATF6 ATF7 ATG13 ATG4B ATP11B ATP13A1 ATP2A1 ATP7A ATXN10 ATXN2L AUP1 AURKAIP1 AZIN2 B3GAT1 B3GNT2 B3GNT7 BACE2 BAD BAIAP2 BCAP29 BCAR1 BDH1 BFSP1 BMI1 BMP2 BOLA2-SMG1P6 BOLA3 BROX BUD23 BYSL C11orf58 C11orf71 C14orf93 C16orf95 C17orf67 C19orf53 C1QTNF1 C1QTNF7 C2CD2L C3orf18 C9orf85 CA2 CABLES1 CALM1 CALML6 CAMKK1 CBX1 CCDC43 CCND1 CCT4 CD164 CD2BP2 CD300C CD63 CD70 CD99 CDC37L1 CDC73 CDCA3 CDHR2 CDK2 CDS2 CELSR3 CENPN CEP295NL CERK CERS4 CETN2 CFAP96 CGAS CHAC2 CHD1 CHD6 CHMP5 CHRFAM7A CHST11 CHST3 CIMAP1C CISH CKB CLASRP CLCNKB CLEC2D CLEC3A CLIC3 CLIP3 CLK2 CMTM6 COG7 COL20A1 COMMD9 COPZ1 CORO1B COTL1 COX15 COX8A CPEB2 CPEB4 CPNE3 CPT1C CREB3L2 CRY1 CSF1 CSPP1 CSRNP1 CSRNP3 CTNNA1 CTNND2 CTSK CUL4B CYB5R4 CYP27A1 CYP3A4 CYP3A5 DBP DCHS1 DCP2 DDR2 DDX23 DDX25 DEGS2 DENND4B DENND4C DESI1 DESI2 DHRS12 DLAT DLG1 DLGAP2 DNAI1 DNAJA3 DNAJC21 DNAJC3 DNAJC5 DNALI1 DOCK6 DPF1 DSN1 DSTN DUSP16 DYNC2I1 EBF1 EBP EFNA2 EFNB1 EGFL8 EIF2AK2 EIF3B ELAC2 ELOB EMC6 EMG1 EMILIN2 EML2 EMP2 EPHB3 EPS8 ESPL1 EVC EVI5L EVL F2RL2 FABP4 FADS2 FAH FAM167B FAM171B FANCB FANCG FBN1 FBXO32 FBXW11 FCGRT FDPS FERRY3 FHIP1A FKBP14 FKBP3 FLNA FNDC3A FOSB FOXO4 FRMD4B FRS2 FRY FURIN FZD9 G3BP1 G6PC3 GABBR2 GADD45B GADD45G GALM GALNT14 GAPDH GAS6 GBGT1 GCNT1 GDPD3 GEMIN7 GID4 GJC1 GLS GMFB GNA14 GNB4 GNG2 GOLGA8A GOLGA8H GORASP2 GPATCH4 GPI GPR183 GPRASP3 GRHL1 GRIA3 GRINA GRIP2 GRIPAP1 GRK2 GTF2A1 GTF3C1 GTSE1 GXYLT1 HAAO HARBI1 HAVCR2 HDAC5 HDAC6 HDAC8 HERC4 HES1 HEY1 HFM1 HIP1 HLTF HMG20B HMOX1 HNRNPAB HNRNPC HOMEZ HOOK1 HPS1 HRC HS6ST3 HSPB6 IBA57 IDUA IER5L IFFO1 IFNGR2 IFT27 IK IL11RA IL13RA1 IL18BP IMPDH2 INPP4A INVS IPO7 IQGAP1 IRAK1 IRF2BP2 IRX2 ISM1 ITGB1BP1 JADE1 JADE2 JAK3 JUNB KAT6B KATNA1 KBTBD11 KCNA6 KCNC3 KCND1 KCNG1 KCNK5 KCNN2 KDM4B KDM8 KIAA1755 KIAA2013 KIF23 KLHL36 KRT23 LAD1 LAMC3 LANCL2 LBX2 LIPG LNPEP LPXN LRRC28 LRRC45 LRRC75A LRRC8A LRRFIP1 LSM14A LSP1 LTB4R2 LTBR LTC4S LTN1 LUC7L3 LUM LYPD5 MAB21L2 MAGEF1 MAMDC4 MAP3K12 MAP3K14 MAP3K6 MAP6 MAP7D3 MATN3 MATN4 MB21D2 MBNL1 MDGA1 ME1 MED13 MED15 MEIS2 MESD METRN METTL25B MEX3D MFN2 MICAL1 MICALL2 MIPEP MKLN1 MME MMP13 MMP19 MN1 MOB1B MON1B MPND MPV17L2 MR1 MROH8 MRPL12 MRPL17 MRPL20 MRPL24 MRPL35 MRPL58 MRPS12 MRPS15 MRPS17 MRPS23 MRPS34 MSN MTARC2 MTERF2 MTIF2 MTMR4 MUC20 MVD MXRA5 MYH10 MYH9 MYO10 N4BP1 NAA10 NAA15 NAE1 NAIF1 NAMPT NARF NAT10 NAXE NCAM1 NCS1 NDUFAF3 NDUFV2 NECAB3 NECAP2 NEIL1 NES NET1 NHSL3 NIFK NIPAL1 NIPSNAP2 NKD1 NKIRAS2 NLGN3 NMU NNMT NOD1 NOL3 NOMO1 NOTCH1 NOTCH2 NPNT NPR2 NR1D1 NT5DC2 NUCB1 OCEL1 ODC1 OPRL1 OSBPL5 OSGIN2 PAFAH2 PAICS PALM PAPPA2 PAQR4 PCBP3 PCYT1A PDE8A PDLIM1 PDZD8 PFKFB3 PGAP1 PGM2 PGM3 PHF10 PHYKPL PI4K2A PIEZO1 PIF1 PIGO PIGS PIGZ PIK3C2B PILRB PIM1 PIM2 PISD PKD2 PKM PLAUR PLD2 PLEKHB1 PLEKHF2 PLIN3 PLK3 PLOD1 PLXDC1 PMP22 POFUT4 POLG POLR1F POLR2C POLR2L POP4 POTEE PPARD PPARG PPAT PPM1F PPP1R3B PPP1R3E PPP2R5B PPP4R2 PPT2 PRDX3 PRICKLE2 PRKAG2 PRKAR2A PRKCZ PROM2 PROSER3 PRPF18 PRPSAP1 PRR4 PRR5L PSMA5 PSMA7 PSMB7 PSMD3 PTBP3 PTDSS2 PTPN11 PTPN18 PTPN4 PTPN6 PXDC1 PYGB PYGL QPCTL R3HCC1 RAB20 RAB31 RAB42 RAB7A RAD51D RANBP2 RAP1A RARA RASD1 RASGRP3 RBBP5 RBM7 RELA RFFL RGN RHOBTB1 RHPN1 RIDA RILP RING1 RIPOR1 RMI2 RMND5A RNF103 RNF112 RNF130 RNF135 RNF141 RNF208 RNF44 ROBO3 ROMO1 RPE RPF1 RPP25 RPS18 RPS6KB2 RPS8 RSF1 RUFY1 RUMY1 S100B SAMD14 SAR1B SARS2 SATB2 SAXO4 SBNO2 SC5D SCAMP3 SCARB1 SCARF1 SCFD2 SDC2 SDK2 SEC11A SEC16B SEL1L SELENOO SEMA4A SEPHS1 SERPINB9 SERPINF2 SESN2 SGTA SGTB SH2B3 SH3RF3 SHANK3 SHB SHC2 SHISA9 SIGIRR SIK3 SIPA1 SKA3 SKIDA1 SLC16A4 SLC16A7 SLC16A9 SLC1A3 SLC23A3 SLC25A25 SLC25A30 SLC26A2 SLC28A3 SLC2A3 SLC30A7 SLC35F5 SLC36A4 SLC38A2 SLC39A13 SLC39A3 SLC3A2 SLC4A3 SLC60A2 SLC7A2 SLC9A6 SLCO4C1 SLF2 SLX1A SMIM43 SNAP47 SNRNP27 SNX18 SNX33 SOCS4 SORBS1 SOX15 SOX5 SOX9 SPARC SPCS3 SPG7 SPRED2 SPRED3 SRGAP3 SRI SRL SRP14 SRPRB SRPX SRRM3 SRSF12 SSH1 SSH3 SSTR5 ST6GAL1 STC2 STEAP1B STEAP3 STXBP4 SUCO SULT1A3 SUN1 SUSD2 SYAP1 SYDE2 SYPL2 SYT1 TASP1 TBC1D1 TBX18 TBX19 TBX6 TBXA2R TCEAL9 TCF12 TDG TDRD6 TEAD1 TEAD4 THADA TIMP1 TIPARP TJP2 TK2 TLN1 TM7SF2 TMED7 TMED7-TICAM2 TMEM101 TMEM14A TMEM154 TMEM200C TMEM242 TMEM70 TMEM92 TMSB10 TNFRSF12A TNFSF9 TOP3B TP53BP2 TP53INP1 TPD52L2 TPT1 TPX2 TRAP1 TRAPPC6A TRIM6 TRPV3 TRUB1 TSC22D4 TSN TSPAN13 TSPAN14 TTC21A TTC39B TTC7A TTLL4 TTYH2 TUBB2A TUFM TWSG1 U2SURP UACA UAP1L1 UBE2C UBE2E2 UBE2H UBE2K UBE2Q2 UBE2W UBE4A UBL4A UHMK1 UMODL1 USP18 UST VAV2 VEGFB VEZF1 VILL VPS18 VPS37B WASHC5 WDR1 WDR35 WDR45B WDR59 WNK2 WNT11 WNT4 XIRP1 XXYLT1 YIPF5 YPEL2 YY1 YY1AP1 ZBED3 ZBTB44 ZBTB7C ZC3H15 ZC3H7A ZDHHC11 ZDHHC16 ZEB1 ZFAND5 ZIC2 ZMYM3 ZNF14 ZNF219 ZNF276 ZNF343 ZNF468 ZNF469 ZNF503 ZNF521 ZNF592 ZNF593 ZNF596 ZNF624 ZNF648 ZNF672 ZNF675 ZNF692 ZNF704 ZNFX1 ZNG1E ZSCAN31 ZSWIM4 ZXDC
